Paper: PMC5173282
Source: Rummagene, which extracts columns of genes from supplementary tables. Genes are given as human symbols even where the study used another organism, and not in the table's order.

Column: kaup-12-12-1239003.nxml--Gene_name
Caption: wells of a 96-well optical reaction plate (ThermoScientific, AB-2100) containing appropriate target gene primer (**Table 5**)  Primers used for qPCR analysesACTBGAPDHHPRT1SDHATFEBTFE3FOXO1FOXO3ULK1ATG5ATG12ATG7MAP1LC3B/LC3BBECN1PIK3C3/VPS34SQSTM1/p62CTSDCTSBLAMP1LAMP2
Genes (17): CTSD GAPDH ULK1 LAMP2 SDHA TFEB LAMP1 CTSB ATG12 BECN1 ATG7 ATG5 HPRT1 FOXO3 TFE3 FOXO1 ACTB
